Paper: PMC4390165 (part 1 of 2)
Source: Rummagene, which extracts columns of genes from supplementary tables. Genes are given as human symbols even where the study used another organism, and not in the table's order.

Column: NIHMS61918-supplement-5.xlsx-sTable3-GeneSymbol
Genes (2334): BHMT GSTK1 NONO HMGCL CDC42 OPLAH FBP1 DYSF PON2 DAP3 MYLK PRPF6 DBNL BIN1 HDHD2 CTSL ETFDH ANXA6 COPS4 ISOC2 PSME1 HACD3 PDIA4 ATP6V0A1 AMACR IDH3B TKT EIF3B PPCS RHOT2 CLPB CAPS COL15A1 LXN DCTN3 RBM3 PFDN5 ACOT7 DMGDH CRK FBXW7 HIBCH NAP1L4 ORM2 PSMB4 DPT CYB5R1 SERPINA4 PHB1 SOD1 PIF1 ZC3HAV1 COMT FGB POTEI TBCA NIPSNAP3A MYBBP1A MYCBP VCAN GGT1 TESC F9 EMILIN2 CIAPIN1 MACROH2A2 TTC1 MAL2 CAVIN2 RAB1A PSMD14 PMM2 DNAJA3 HEBP1 BCAP31 LAMA5 GBF1 MPDZ VTN PTER MTDH FABP3 UFL1 DGLUCY ADIRF ACTR3 FLNC ABHD10 SERPINF1 CARS1 PSMA6 PLOD1 LAMB2 CEP104 FABP4 PYGL KRT19 CTSH RAB2A CPPED1 FLYWCH2 TPM4 TMEM63B MRI1 SHMT2 RPS12 ORM1 TXNDC5 HUWE1 C4BPA DECR1 TNXB MYOF GSTO1 PTPN11 FARSB DDI2 A1BG COX4I1 EHD2 BMP4 ECHS1 SNU13 TEX264 TCP1 ANP32A EFHD2 YARS1 FRMPD1 AP2A1 SLC25A5 ARHGEF7 PRDX2 EIF3L NT5C APOB MCEE SLC4A3 FERMT3 TUBB2B HGD CPSF6 TGFB1I1 DCPS EIF5A CIRBP CYP4A11 HSPD1 AKR1C3 SDHB IDH1 TINAGL1 GNL2 PDK2 CPVL AK7 SERBP1 RPL13 SELENBP1 PDF CDC37 YWHAE NDUFB11 EIF4G2 PGRMC2 MPST VWA5A ADD3 PTRHD1 PSMB6 NDUFB4 FHIT ENO3 PRKCA C2 KTN1 ARHGDIA SCCPDH PDLIM1 KRT2 DNAJA1 ATP6V1B2 SNRPE GALT DIABLO CAPRIN1 FUOM TTR HNRNPDL HSP90AB1 EHHADH ETFA BUB3 ZNF207 CALM1 IMMT SGTA VPS13C UGT1A6 SPRYD4 NQO2 SUB1 CAVIN3 VAC14 PRDX3 MRPL1 CALML3 GCLC CHDH AP2S1 CMPK1 NDUFV3 BOLA2 MGAM RECQL APOC3 SUCLA2 PCBD2 MYDGF DUSP23 PRPF19 OSBPL8 EHD4 APEX1 ACP1 WDR77 ARMC1 SON PCK1 PCNA LGALS3BP TRIP6 GLOD4 ATP6V1B1 ALDH16A1 PCBD1 QSOX1 EFHD1 DDX17 CTSA SAMM50 SEPHS2 LAMP2 PML GIMAP4 VASP NXF1 TXN2 SERPINE2 GPX1 CCS ETF1 S100A10 HBA1 MRPL50 ACTN1 ALDH18A1 HCLS1 SACM1L SPON1 SPP1 MRPL21 ENPP6 SUMF2 LCOR MMUT SERPINA7 PC NOLC1 OGN NUMA1 ATAD1 WARS1 RPL3 SCRN2 RANBP1 HOGA1 HINT2 ACTL6A CBX3 TRAP1 SLC2A1 SCLT1 BCAM MTAP C6 S100A11 DDAH1 JCHAIN YBX1 INF2 PSMB8 HSPA4 DNAJC19 GPD2 UQCRH VWA8 LDHD U2AF2 FLT1 FBH1 FUCA1 CCT8 RPS26 FHAD1 HSPE1 ACAT1 ITIH5 TF ASL PFDN2 TOR1AIP1 UQCRC1 FUBP1 CORO1C FKBP3 CADPS2 MYH10 ARPC5L H1-4 RPS9 HPX BTF3 SRRT AFMID COQ9 MTX2 AKR7A2 HNRNPR PSMD7 PPT1 UFC1 TMEM263 ILF3 SNRNP200 MVP GSN REEP6 ENO1 LMAN1 UBE2I ATP5ME NUP62 TMEM43 RPS23 UCHL1 ARHGAP18 PDIA5 ATP2A2 C5 P4HA2 CDK5RAP3 UGT2A3 TBC1D10B ARPC1B PARVA PSMA4 EML4 UGDH COA3 POLDIP2 SLC6A19 TNPO1 PRKCSH CCDC102A HSPG2 MAT2A DTD1 FH HAO2 NDUFA2 CTNNBL1 IMPDH2 NOP58 MAPT COL6A1 ACOX2 LSM3 DOT1L ACSM2B SNX4 TGFBI CAST APOE PITPNB TAGLN FGF1 FXYD2 MTHFS PSMA1 RPA3 CUX2 RPL28 ARPC3 NCAM2 BDH2 NME3 CLINT1 GSS SNRPF PGD AGXT2 PFDN6 EMILIN1 PFKL ERAP1 SLC25A3 EIF2S1 ACADL SRSF9 H1-10 PSMA2 RUFY1 MX1 FER1L5 TIMM8A SCARB2 LRP1 NDUFV1 ITIH3 MT-CO2 KHDRBS3 ACTR1B CYC1 LMNA ACTN4 RPL23A OXCT1 COL5A3 TPM1 SDSL VPS35 ACADVL SARNP DDX5 NOL3 ALDH7A1 ADPRS MPP1 EIF2S3 NME9 RENBP G3BP2 MRPL49 SCPEP1 AMDHD2 TBR1 DSCAM SELENOH ALAD WDHD1 P3H1 TMX1 COXFA4L2 LZTFL1 STRAP LPP PFAS CHCHD3 AP2M1 MGLL PLGRKT DPYSL3 UBE2N EEA1 HACL1 DARS2 PDCD10 PPIL2 CALB1 ATP1A2 CFI MOGS SRSF11 PSMC4 ACY1 SOWAHD OCIAD2 DSG2 LYZ HNRNPA0 PSMD5 TFG TXNRD2 NAPA TPM3 RPS7 FCSK SCRN1 ITGAV AHSP CCT7 GART NECAP2 RRBP1 CNBP SDHA MRPL4 RPS21 SLC3A1 BACC1 EIF3F EEF1G PNP ENOPH1 GOLGA2 CAPN2 ATOX1 PNPT1 SLC25A11 PSMC6 HMGN1 PSMD12 CMAS LGALS1 PPA2 PDSS2 COX7A2L HNRNPF FHL1 HPD CBX1 ABHD14B MIX23 SLC25A10 GLS ERAP2 ZFHX3 HEXA CDH1 FTH1 PRMT5 ISCU PPIL3 DAZAP1 DYNLRB1 ARPC5 COX6C EIF3A PSMB2 UBA1 HSD17B11 PSME2 CALD1 STXBP3 DTYMK RPL7 RPS6KA1 ANP32E ADRM1 VDAC2 GPD1L SF3B3 RPL12 ASPA ZDHHC1 RPLP1 GLG1 TFAM ENY2 TRPM3 UGT2B7 C9 BCL2L13 CD36 PDIA6 ERC2 A2M PRDX4 NFS1 PLEC LDHB MECP2 CAPNS1 NIF3L1 MCAM PDE12 FBP2 RPL7A COBLL1 AFM BKGD LTBP1 MDH2 NME2 DDB2 NAXD FN1 MMAA NDUFB9 PSMB5 HADHA SRM NAXE ISOC1 GAPDH RPL23 ASRGL1 UQCRB LSM6 C8orf82 ISCA2 AP3D1 MACROD1 ALDH2 ABLIM1 SAR1A CPA3 RARS1 DHX15 HNRNPL EIF6 SUCLG1 MRPL23 POLR2H NLRX1 EIF4A2 GNAI2 MRPS27 POR PSMD8 PYCARD TNIP1 GALK1 PXDN SOD2 NDUFS4 STX12 MAP1B PLK3 NDUFA8 RPL31 GLB1 CRYZ MRTFB TCEA1 OPA1 CNPY2 NDUFA7 ME1 ELOB HEBP2 FCER1G MPC2 MRPL12 PFN2 CORO7 COPS3 EPB41L2 GOLGA5 RPL29 STOM KRT7 ADK NOL8 DBN1 DCTN4 TTC38 FXN NPEPPS ALDH1A3 EWSR1 DNAJC11 GSTM2 HMGB2 HPCAL1 SERPINB6 PPP1CC BST2 GSDMD TUBB CASK GMPPA HOXA4 TRA2B TPP1 PAH ERLIN2 TBCD SUOX SNX12 SNX1 GNAI1 AGAP2 PKLR LAMTOR1 ACSS3 ENTPD5 RPSA ITGA6 PHKA2 ATL3 PTMA TMX4 HLA-DRA TPPP3 APOOL PPID U2AF1 MRC1 RNF213 COMMD3 HNMT THEM6 EPS8L2 MRPS25 HMGB3 GRPEL1 COX7A2 ARFGAP1 RSL1D1 C1R ANXA11 CA12 CTNNB1 SDR39U1 SBDS GK TRMT112 HMOX1 SPTA1 DPP4 PDK3 KRT10 MGST3 ISYNA1 RAP1GDS1 GNAI3 MGP PLEKHA6 TUBA4A RPL4 GFUS PSAT1 WDR19 SPTB ME2 DDAH2 TXNDC12 PPIB CCAR2 GET3 PRDX5 ESD EHD1 CRYAA SRI PAWR IMPA1 NID1 TSFM GSTT1 HSPA5 THY1 COX5A DECR2 CKB KRT5 SERPINA1 CISD1 MYH11 BCKDK CSRP1 ALDH1B1 COPE VAPA DNASE2 APOA2 TFRC TUFM ITGA5 RBM8A ADH5 MPI CLIP1 MDH1 P4HA1 EZR PDHB WDR1 COQ7 CBR1 CSTF2 RBMX MSRA ATP6V1C1 TPD52L2 CRYL1 BPNT1 PNPO BLVRA MRPL41 TYMP SLC25A35 PRELP MME DLD GNS NDRG3 SPATA6 NARS2 ATP6V1G1 SHMT1 CCT2 CA9 FCGR3A ALDOB AK3 LRBA RFC1 LMAN2 MRPL13 FBXW8 OCIAD1 PSMD9 APEH PBLD HIBADH TXNL1 ITPA HEXB SRSF1 DNM1L PSMD11 YWHAG VCP CORO1B HBB PPIF LAP3 SEC61B VDAC1 PUF60 AK2 NHERF2 SUCLG2 SSR1 NIBAN2 SORBS1 APOL2 UBE2L3 NPM1 PHGDH RAP2B NDUFS6 S100A4 MGST2 STRN HNRNPA3 CDH5 EIF2AK3 SEC31A KYNU FN3K NUP93 ATP6V1D CUBN STAT3 SUN1 ATP5MF ANK3 ADH1B S100A13 TAP1 ILK SHPK KIF13B EEF1E1 FECH UBA6 RSU1 NEDD8 DPYSL2 NDUFA13 CORO1A GSTP1 SERPINA3 ATP5PF ADH1C TAX1BP3 BASP1 HP SNX17 PLXNB2 POGK PRXL2A TMED10 CFB ECHDC3 RPL10A GPD1 RPL22 MYH9 RAD23B PFKFB2 GSPT1 APOC2 CSDE1 GPI CD74 HSPA1A SERPING1 AHCY ARF6 STIP1 ACADSB TSN HSD11B2 RPL11 ARL1 ANKRD12 TWF1 EPS15L1 BBOX1 HSD17B8 CALU FUS NDUFS2 FARP1 STOX2 MOS LAD1 SNX5 TARDBP SLC12A1 SF1 AGT SNX27 TUBB6 GALM MRPL37 BAX MAVS SNTB1 HNRNPC MIF EIF4A1 KHK USP5 AUH MYL9 DCPH1 IGFBP7 MYO1B F2 RPS6KA2 SLC25A13 NAGK TIMM13 MT-ATP6 CDH16 USO1 SELENOO NCEH1 S100A16 TUBB4B HPRT1 PURB HM13 MRPS23 NDUFS8 PEPD EIF4H XPNPEP2 NOP56 MYO6 RPS3 COX6A1 FAHD1 YWHAZ SLC25A12 CPNE1 MAP4 PTMS RAB5B ITGB1 C1S HDHD3 ATP5MK C4A EIF5 RAB11B SRSF3 NQO1 TIMMDC1 TJP1 ARCN1 EIF4B PSMD4 NDUFV2 SOD3 MRPS31 ARL2 SH3BGRL TMOD3 CCDC22 PAXX LRPPRC CAND1 APOD SLC25A24 EIF4G1 FLAD1 TMT1A AP3B1 ARL6IP5 M6PR GNA11 HSPA2 SNX3 FERMT2 RAN RGN GGH PRCP PECAM1 TINAG UQCR10 ITGB2 XRCC5 MMAB GC NIT1 SEC23B PABPN1 ACSS2 VCL ASPH BLVRB MATR3 CSE1L MRPL40 MTFP1 VIM GLRX5 TRIP10 PAFAH1B3 ACO2 RBP5 PALM RPL6 PLBD1 SLC25A6 SLC5A12 CPQ CKAP5 CYP17A1 APOO COASY NHERF1 NUDT21 DYNC1LI2 PRKAG1 AHNAK2 CAB39 AKR1B1 GPAA1 PARS2 TTN PPP3CA HSPA12A SNF8 ARSA CCT3 TUBB2A PAFAH1B1 MCM3 GATM CREG1 FGG SPTBN2 GLRX TRIOBP ANXA1 RBPMS ACY3 EFTUD2 GFI1 DEK MT1F MTTP CFH HDGF HSPA13 MCAT NME1 PYM1 SF3B4 UBXN4 BHMT2 SMC1A SPATA20 HSP90B1 FTL GBP1 FSCN1 THUMPD1 CYB5R3 DIAPH1 PHKB PCBP1 COTL1 MLYCD HNRNPH2 ACO1 COL6A2 DDX23 CCDC50 LRRFIP1 TAGLN2 NAT8 APOA1 LIN7C PPP1R7 PSMC1 CUTA BANF1 PDLIM7 AGK TXN AHCYL1 PECR DUSP3 DCN PSMD2 HNRNPAB SLC4A1 SFXN2 FABP6 LONP1 DPM1 COPB1 TBL2 RPS4X ATP5F1C PRKAR1A XRCC6 TOMM22 OGDHL CKMT1A PLTP PPP2R1A GIGYF2 PLP2 GSTA2 GDI1 WASHC5 ALDH1A2 REXO2 COX17 LIMA1 CYB5A DARS1 RPS10 EARS2 GSR C7 PGAM5 CHMP3 PTPN1 AOX1 OGA NDUFB1 OGDH NDRG2 SUGT1 EMC1 RRM2B ACTG1 CPT2 ALB DNPEP HNRNPA1 MLEC RPL15 SFPQ TPR SLC67A1 CD59 CFD CARHSP1 STUB1 SERPINA5 CAVIN1 GPNMB LTF LASP1 SLC34A2 RAB17 LAMB1 CYGB RTRAF LAMA1 SLC5A2 PDZK1IP1 SRP9 PPP1CA ACADS CAPZB AGTRAP NNT DCTPP1 VAT1 DLG1 HLA-A HAGH KBTBD11 AIFM1 NUCLEOLIN ASPDH ARFIP1 SEC22B SLC16A7 SYNJ1 ACE2 NDUFB8 ADAR MCCC1 RPS3A DYNC1I2 VPS26A SAA4 SH3GL3 GMPPB THBS1 NACA ALDH3A2 NDUFA10 SIRT3 BAZ1A SF3B1 HNRNPD ABCF1 COQ5 AKR1A1 VWA1 NIPSNAP1 PFKM PPP2R2A GNG12 HAAO HSP90AA1 TARS2 FASN HSPH1 TUBB4A ACAD9 ARPC4 RNPS1 CRAT LRG1 TALDO1 PSMC3 ACSS1 FAHD2A ALDH5A1 PAXBP1 MAPK1 CAD RO60 NAPRT ATIC ALDH1A1 RPS15A FABP7 EEF1D PCCB CALML6 ACSF3 PRPF31 MAOA BCKDHB UMOD TRIM25 PKM GDA FLNB ATPAF1 ECI1 GOT2 PCK2 ANXA4 ICAM1 SAFB OLA1 OSTF1 AARSD1 RPS25 PLD3 CPSF1 HSPA9 ARG2 ALDOC ATP5F1D ALDOA CTNND1 PRDX6 DDX3X AMPD2 UBAP2L LSM2 COX5B EEF1B2 DPEP1 VAPB LYPLA2 EMD MTCH2 ACAT2 AP2B1 SCIN R3HDML RPL14 CAPZA1 KRT9 SH3BGRL2 HSPA1L SLC22A6 UBA2 PRPSAP2 TGM2 ACLY CPSF7 ENPEP FBLN1 GFM1 L1TD1 ABHD11 POSTN PDZK1 TSTD1 ATP6AP1 ITIH1 USP14 WNK1 FAM162A MTPN IARS1 SIAE CACYBP NAE1 RPL24 RPS16 GYS1 GLUD1 AP1S1 RAB21 RPS27 LAMA4 BSG MRTFA LRRC47 SERPINB9 MTX1 PDCD6IP PFKP RPL27A GSTM3 AGRN PSMB10 EML2 APMAP HSD17B4 AP3S1 PAK2 PDLIM2 ME3 ENSA ANKFY1 NEBL C1QB FAM107B RPL27 ENO2 NIT2 BHLHE41 CLTC PLS1 COLGALT1 KANK2 RPL18 MAPRE1 NUBPL DDX39B ATAD3A RDH13 ERH PLOD3 ANK1 FDPS ENDOD1 STX7 SYNJ2BP REV3L GOT1 GLA CYB5B F11R ACSM3 GLYAT NIPSNAP2 CRYM B2M NNMT G6PD MIPEP DSP MARCKSL1 ANXA3 DNAH1 PGRMC1 PSMA5 ASS1 PAPSS2 TPP2 ARSB SSR4 EIF3G GRIN2D ACSL1 RIC8A COX7A1 CGNL1 FABP1 CALR COL4A1 PIGR GPS1 TRNT1 C2CD4D IGF2BP2 WSCD1 CAPZA2 NAA38 API5 IAH1 SYNE2 RPS28 ACAA2 IDH2 HNRNPUL2 RALY KNG1 LACTB2 EPB41L1 S100A2 AAMDC ATP5PB TMED9 NAMPT RTCA ARF5 ARHGEF11 SCFD1 LRP2 RPL9 CPSF3 BCLAF1 NRBP2 ABCC4 GRHPR CS COXFA4 AKAP12 TNC H4C1 NRIP2 HDAC6 SNX2 SMIM24 ACSM2A PSME3 RTN4 SNRPA1 PTPRK PPM1F NUCB1 GAPDHS SEC24C PPP5C TGOLN2 ACOX1 ATP6V1F PDAP1 EPHX1 EMC2 DNM2 CFL1 RBM14 SELENOP PGM1 ETFB C4B PSMF1 HP1BP3 RPN1 TRAPPC5 CP SFXN3 WDR91 SPAG9 PRDX1 ITGA1 COPS5 NPC2 GCHFR SH3BGRL3 THOC7 COPB2 PEA15 LTA4H TIMM44 UFM1 PITRM1 TWF2 RASGEF1B SYNCRIP CFL2 AK1 HYOU1 NAPG EDF1 SARDH ATP5PD NDUFB10 CAT FAU AP3M1 AGPAT3 DSTN LRPAP1 SLC22A2 CTTN RPL30 CNPY3 IPO4 ALDH8A1 AP2A2 APOA4 LARS1 LRRC59 APPL1 GATA5 CNN3 RDH11 NT5DC3 C8A PICALM CDV3 KRT1 EIF3J FTCD CAB39L BCAT2 SEC13 TRMT10C UQCRQ RPS14 WDR81 SNRPD3 PSMD6 AHNAK CCT6A MYO1D ZBTB9 ALDH1L1 COL1A2 LYPLAL1 RPS27L SULT1C2 HSPA8 C6orf163 EIF3K RAB8A ALDH9A1 DYNC1H1 RPL5 AHSA1 RBM25 KPNB1 NUDT5 SERPINF2 FKBP4 PODXL NUDC S100A6 KRT79 PMVK EPRS1 PLOD2 MMRN2 YWHAQ FKBP1A EXOC2 DNAJB1 SDC1 MRPL15 GPX3 FLOT1 NPL PSMC2 P4HB MAT2B VARS1 KHSRP CTNNA1 SF3B2 PTPRF DBT PARP4 PRKDC KCTD12 OSBP IFI16 TES BGN RBM39 MAOB NAPSA AARS1 PPIA HNRNPH3 GGACT CLU ADSS2 GFPT1 RPN2 RPS20 CA1 UPF1 SF3A1 PAICS PTGES3 PRPSAP1 DMTN ILF2 EFEMP1 PVALB NOP2 CAP1 UPF2 TOMM70 USP9X OAT DCD GCN1 ACTBL2 HADHB SSB SMIM20 PPL EI24 COL6A3 F13A1 PALLD RAC1 SLC4A4 AGMAT SNRNP70 GUSB DDT CAV1 RAB14 CLYBL MRPL46 DUT LARS2 H1-5 EIPR1 AIF1 LMO7 CTSD FKBP10 RDX VPS25 DDRGK1 MRPL11 GRSF1 RCN1 DLST GSTA1 MIOX SRSF7 FLOT2 RPS18 CHID1 IVD RAB5C SNRPD1 CTSS CD47 GALNS RPS13 PLCG2 SERPINH1 AHSG NCSTN SNX6 CARMIL3 S100A9 PABPC4 PGLS C1QC CCDC51 UQCR11 KGD4 NSFL1C STXBP2 PA2G4 DDX6 LAMP1 COPS8 SERPINA6 CA2 DHRS4 NDUFB3 DERA KHDRBS1 MACROH2A1 NDUFA9 PEF1 DCTN2 AIMP2 PARK7 NUTF2 ARPC1A LRATD2 SLC3A2 PDK1 ABCD3 PPARG MYO1C SRP72 ASAH1 CD99 HARS1 VILL ATP5F1A NANS RPS11 SARS2 AFG3L2 HNRNPM RPLP0 FLNA PDPR LUM HK1 YWHAB LIPN TGFB1 PHB2 LHPP FKBP2 CYCS APOH STAU1 ANP32B CES2 AP1G1 GGT5 TNFAIP8 HECTD3 GGCT UCHL3 ATP1A1 SLC36A2 IMPA2 GAA GIPC2 VPS53 RUVBL1 RPL18A LBP TBCB GADD45GIP1 RPL35A ADH6 TRAPPC3 PCYOX1 HTRA2 AK4 VDAC3 PHYH RAB7A NDUFS7 PAFAH1B2 MRPL19 GLYATL1 RNASE2 DNAJC8 PCCA SQSTM1 CASP12 COPG1 LRRFIP2 FAM114A2 ECHDC1 PSAP RTCB LANCL1 GPT CBR4 TLN2 EIF3I ANXA2 TIMM22 SCLY FAM120A AP1B1 HDLBP NGRN SPTBN1 HMGB1 PUDP GPX4 ACTR2 EEF1A2 GBE1 NAT10 RPL8 NID2 HNRNPH1 ARF4 UGP2 SURF1 CSK GANAB GM2A CES1 DDB1 PTPN6 SLC27A2 MYL6 FABP5 EIF4E NUCKS1 AKR1B10 SAT2 ATP1B1 CAPN1 GLRX3 ALDH4A1 AKR7A3 ESYT1 GALK2 PLIN2 BDH1 MSI2 CLTA SDCBP SH3GLB1 LMNB2 PSMD3 SAMHD1 RPS29 MRPS10 TBC1D4 ECI2 ACBD3 PGAM1 FKBP5 MRPL17 GLO1 LYPLA1 ACE GATD3 KIFAP3 FIS1 MTCH1 NTPCR ITGA7 PMPCA DHTKD1 IKBIP CASKIN1 AGL SART3 INPP1 RIDA CYFIP2 PCMT1 FNDC3A PSMB1 NDUFS5 KARS1 RPS2 ABAT SPR OSBPL9 ERP44 NFATC2 PFN1 CDC5L ADSS1 NES ARHGDIB DMAC2L SCGN AZGP1 RNASET2 STOML2 CHMP4B FLII PRKAR2A PACSIN2 PRMT1 PLPBP GTF2I CD81 CIAO3 KRT8 THSD7A DCTN1 YARS2 YWHAH CPM FARSA TOM1 PLS3 AP1M1 CCT4 UQCRC2 PTGR1 SLC17A3 TOP2B HSPB6 ATM CPN2 RPA1 DPP3 APOL6 VWF PSMB9 TARS1 PFDN1 CTSG NDRG1 SRSF6 GYG1 PCBP2 PDCD5 PGM2 TKFC SET DHX9 GNA13 DNAJA2 DHRS7 ACADM CRYAB MAP7 PLIN3 IQGAP2 ADD1 FAAH2 HSD17B10 COL14A1 MCCC2 HADH ECHDC2 PDE5A TOLLIP ELAVL1 PPM1A ITIH4 SCAMP3 H1-0 DPP7 ETHE1 SEC24B BLMH KYAT3 ARHGAP1 HINT1 ADIPOQ MXRA7 HBD PSMC5 RAB18 ALDH6A1 PYGB SLC25A4 SLC5A10 HID1 SLIRP ATP6V1H CMA1 LPCAT1 PSMD13 FAM114A1 PDCD6 RNPEP ATP6V1A GNPDA1 ITIH2 RPLP2 EPB41L3 SEC23A DDX1 PSMA3 PRPF8 PDLIM5 SYNPO ADHFE1 TPM2 DKC1 NDUFA11 SERPIND1 CRIP1 ECH1 HNRNPA2B1 QDPR CTBS TMEM88 CNP TNS1 SKP1 C3 G3BP1 LETM1 PLG NAGLU APRT HKDC1 MRPS9 HLCS CCNB1 GCA ADSL IPO7 SERPINB1 NFU1 NAP1L1 DHRS2 NENF TXNRD1 DAB2 LMNB1 RBP4 UROD FMO1 CTSZ RPS19 PBDC1 RBX1 L3HYPDH XPNPEP1 EEF2 ANXA5 DDX51 TP53I3 PARP1 PSMA7 GCSH PCP4 LAMTOR3 ZNF74 IPO5 FBL SGSH RPL38 LAMC1 RPL19 RELCH CMBL VIL1 AIMP1 CSTB PTGR3 CNTNAP1 SLC25A1 DNPH1 IQGAP1 SAE1 SNCA C1QBP RPL35 CMYA5 HTATIP2 UTRN ACAD10 SSBP1 RBM47 SPTAN1 FTO DBI PGM3 COX6B1 PSMD1 VPS29 ARPC2 ATP5MG PTGES2 PSMB3 BCS1L PDIA3 UGT2B4 NDUFA6 GLDC AEBP1 OTUB1 MRPS17 APOL1 HS1BP3 SND1 SUGCT S100A1 SCARB1 CYP27A1 TXNDC17 HRG GMPS ITGB4 CLIC4 TJP2 CSNK2A1 VAMP8 RNASE6 CDH13 IDH3A ACAA1 LAMTOR2 GMPR2 JUP ERP29 ELOC LGALS2 HNRNPK LCP1 CTH DPYS COPG2 RPS8 HSPB1 LGALS4 HSD17B12 TPI1 ACOT9 NDUFS3 ACSF2 RBP7 LDHA RPL21 IARS2 AIP RACK1 CLUL1 GPHN COPZ1 FLRT3 SIRT5 PTGR2 ZYX CTSC TMEM205 LGALS3 RBKS ANXA7 CD2AP EIF2S2 DDOST CSRP2 APOC1 AMBP NMT1 MCFD2 UGGT1 MSN PDHX SERPINC1 HNRNPU PEBP1 NDUFA12 NSF AASS EPPK1 GRB2 ABCB1 C8G IBA57 EPB42 ASPN PGK1 CNN2 RAB10 PYGM TPD52 RUVBL2 ACAD8 UBE2M NDUFA5 FHL2 COL4A2 NLN EIF3E PON1 HGS SPCS3 ESYT2 TST PPP1R12A RRAS2 SRP14 COL18A1 RPS24 SLC2A5 LACTB CLIC1 TRIM2 STAT1 ATP5PO FGA SNX9 SORBS2 CRIP2 SFXN1 FASTKD4 CNDP2 AGPS TPMT CKAP4 ALYREF L2HGDH CD14 GCDH FAH HSDL2 KRT18 CTSB TLN1 PURA WDCP PACS1 ABCB6 PSIP1 DAO FAM151A ACOT13 PTPA PDHA1 EPHX2 HIP1R ACTR1A LGMN BPHL MCU CLTB NDUFAF3 FDXR KIF5B RMDN1 ATP6V1E1 APCS CPT1A ERGIC1 TIMM9 PPA1 PDXK OXSR1 NPEPL1 USP7 RPS6 HSPA4L CAPG MTHFD1 COL12A1 CD63 SQOR DPY30 ANPEP PDP1 S100A8 NDUFS1 BPGM RPRD1B DLAT NUAK1 SORD COA6 BCKDHA CEP152 PTGDS CCDC124 SCP2 NUCB2 ERO1A AIF1L EIF4A3 TTYH2 QPRT HMGCS2 BAG3 AOC3 DDC RNH1 CCT5 PPOX CRP COQ6 NARS1 ANKRD11 PTBP1 XYLB COPA IST1 RPL17 TIMM50 MARCKS DHODH CDH6 DCXR SCO1 ACMSD EPDR1 SFN ATP5F1B PIPOX COL1A1 PRODH2 ACAD11 DYNC1LI1 IGLL5 ARL3 PCYT2 REEP5 CYFIP1 TRIM28 GDI2 STK11IP GRHL1 PRRC1 CANX ATP6V0D1

Column: NIHMS61918-supplement-1.xlsx-sTable5-GeneSymbol
Genes (501): MRPL1 CDC5L ALDH1B1 GPNMB CHCHD3 RFC1 ATP5MK TES SH3BGRL3 AUH NDUFA13 ACADS SYNJ2BP ATM DCXR PKM SIRT3 NDUFB10 TNPO1 ECHS1 SUCLA2 BIN1 AGT FKBP10 GOT2 MMUT HMGB3 APOC1 ACAA1 C1QBP EFHD2 ACSF3 SPRYD4 ERAP1 C3 LONP1 CHDH AGRN PSMB9 SAMHD1 ATP5ME IBA57 LYPLAL1 CDH6 FCSK ATP5PO MLEC SFXN3 CADPS2 IMMT GNAI2 TIMM13 PSMD9 NUCKS1 AK2 GNAI3 PARVA RBM25 CTSS PSMD4 CIAPIN1 SOWAHD DECR1 IARS2 S100A13 AKR7A3 UQCRC1 GPD1L GATM GLRX5 CTSB HNRNPF HINT2 PRDX3 FTH1 GPX4 ACAD8 GUSB ECI1 PRRC1 MPI MECP2 CLYBL NAE1 PCK2 NDUFA8 CP MAOA STOM RNPS1 ERO1A VWA1 CCS ECHDC2 MCCC2 AP1G1 CFB DARS2 FARP1 AIF1 PML HSPD1 GOLGA5 PHKB GDA ATP5MF ACAT1 GPD2 EIF3I MDH2 HIBADH SUMF2 IDH3A CTSA ACO2 OGDH MRPL49 ALDH4A1 IPO5 TPM2 ATP5PB RDH13 IGLL5 NME3 CSRP2 MLYCD ENO2 PCCA AK3 ANPEP IDH2 CLIC1 DLG1 PDIA3 ATP5F1D SYNJ1 NDRG1 NT5DC3 FN3K SERPINE2 A1BG PDHX ME1 FKBP5 NIPSNAP3A ARSA GLG1 HTATIP2 PFKM NIPSNAP2 ADK PGAM1 HDHD2 OCIAD2 HMGCL PLS1 DCD ANXA4 LANCL1 SERPINH1 RANBP1 HSDL2 HSPA1L ITIH4 ZNF74 COTL1 ATP5F1B OGN SLC25A11 GPX3 FH NOL3 CAST DTYMK MRPL37 CUBN CNPY2 IDH3B COX5A DSTN SNX1 COX6C MTDH OGDHL LETM1 ETFB SERPING1 TSTD1 L2HGDH PTPN6 KTN1 GFM1 APOA1 MT-ATP6 ZYX TXNRD2 HIBCH ABHD11 CALD1 CKB EPHX1 STOML2 SLC25A1 CNTNAP1 RTN4 GLS UQCRB FTL TFAM NID1 ITIH1 OAT CPT2 MTX2 TWF1 TPM4 COXFA4 CMAS LAMTOR1 COX17 ACADM ITGA7 PSMC4 SORBS1 CAVIN2 GSTK1 KGD4 TOP2B AHSG TXNDC5 F13A1 SERPINA4 RPL28 MYL6 SCPEP1 AK1 NDUFA12 GLUD1 CYB5B SUCLG2 COPG1 NAP1L1 MARCKS CYC1 FUCA1 PRPF19 CAVIN1 ATP5F1A BCKDHA DLD DLST EI24 MYH9 PSMD5 TUFM PCMT1 ALDH16A1 MRPS31 AGK DGLUCY PSME1 PNPT1 PAICS CS CES1 MAL2 EXOC2 COX5B GAA AFG3L2 CNP PPA2 PFKL PPID RENBP TLN2 COL6A1 MSI2 ANKFY1 LAMA4 NID2 ECH1 PRDX5 COL1A2 B2M ACADVL ASPDH PGK1 APOL6 MRPS9 ACLY SLC25A3 GSS PPIF PYGL CSRP1 TYMP NUMA1 GLYAT SRM ATP5F1C MRPL12 F2 FHL1 C4B ETFA SELENBP1 ALYREF UQCRC2 PHB1 HADH TUBB4A ABAT PCNA MRPS27 TMOD3 PURB CLTB FAHD1 DLAT LACTB2 LAMA1 TLN1 NDUFS3 MT-CO2 PSMB1 CPT1A LAMP2 APOC3 HP FBXW7 HSD17B8 FLNA CANX AFM PSMB4 ALDH5A1 ACSL1 C9 SDCBP HADHB RMDN1 PSMB8 ETFDH CORO1A TIMM44 ACSM2A NDUFA11 RSU1 CCT7 BPNT1 PDHA1 VDAC3 TTYH2 VCL LGALS3BP MRPL19 NFU1 VTN ANXA11 SLC4A1 USP7 PSMF1 NDUFS2 SLC25A4 GDI1 PDPR CPVL IVD SUCLG1 GFPT1 PRDX4 HPX CAPZA1 NNT LRPPRC PEA15 BPGM ADRM1 UQCR10 SOD2 TPD52 UGDH MGLL ENOPH1 UQCR11 FLNC PTPN1 TGM2 PCCB COL6A3 MCCC1 H1-4 ALDH2 VILL VAC14 ABHD10 PGM3 HSPE1 NOP58 TST DNAJA2 FERMT2 PITRM1 LUM TPR EHD4 GLYATL1 ALDH6A1 FERMT3 CYFIP2 FDPS ANXA5 GBE1 ADIRF PHB2 PTMS PDHB CYCS MIX23 APOO AIFM1 S100A4 CTSD TPM1 PSMB10 PTGES2 DCTPP1 NIPSNAP1 PSMA2 HADHA COL6A2 SLC25A5 CDV3 NLN CEP152 KRT5 BGN LAMP1 CISD1 ACADSB ACP1 BCS1L OXCT1 SLC25A10 PPCS COX4I1 FDXR GRHPR PC ALDH8A1 HTRA2 GSTP1 DNAJA3 SLIRP FMO1 MRPS23 SMIM20 MGST3 GNL2 ACSS3 CTNNA1 TNS1 PSIP1 HDHD3 BHMT ATP5PF COX7A2 COL4A2 LGALS1 ADD1 KRT7 U2AF2 SDHB FLNB GATD3 AMACR AP3B1 SDHA SORD FXN PPOX GCSH HEBP2 STK11IP GLB1 CSK SQSTM1 USO1 HSD17B12 TOMM70 HSD17B10 TRAP1 PECR LDHA ATP5PD ATP5MG PLS3 MRPS17 NOP56 PNPO
